Paper: PMC5567749
Gene lists read by software from the paper's tables and supplementary files (Rummagene). Names were converted to human gene symbols, whatever the organism studied; row order is not kept.

Column: v1.xml-Table_3-Gene
Genes (14): PAX4, CDKN2B, HNF1B, GRK5, DUSP9, CDC123, GLIS3, CCNQ, MGLL, SRR, CDKAL1, RASGRP1, PTPRD, KCNQ1
